Gene lists read by software from the paper's tables and supplementary files (Rummagene). Names were converted to human gene symbols, whatever the organism studied; row order is not kept.

Genes (159): AIFM1 ALOX15 BAX BCL2 BID BIRC2 BIRC3 CAMK2A CAMK2B CAMK2D CAMK2G CAPN1 CAPN2 CASP1 CASP8 CFLAR CHMP1A CHMP1B CHMP2A CHMP2B CHMP3 CHMP4A CHMP4B CHMP4C CHMP5 CHMP6 CHMP7 CYBB CYLD DNM1L EIF2AK2 FADD FAF1 FAS FASLG FTH1 FTL GLUD1 GLUD2 GLUL H2AB1 H2AB2 H2AB3 H2AC1 H2AC11 H2AC12 H2AC13 H2AC14 H2AC15 H2AC16 H2AC17 H2AC18 H2AC19 H2AC20 H2AC21 H2AC25 H2AC4 H2AC6 H2AC7 H2AC8 H2AJ H2AX H2AZ1 H2AZ2 HMGB1 HSP90AA1 HSP90AB1 IFNA1 IFNA10 IFNA13 IFNA14 IFNA16 IFNA17 IFNA2 IFNA21 IFNA4 IFNA5 IFNA6 IFNA7 IFNA8 IFNAR1 IFNAR2 IFNB1 IFNG IFNGR1 IFNGR2 IL1A IL1B IL33 IRF9 JAK1 JAK2 JAK3 JMJD7-PLA2G4B MACROH2A1 MACROH2A2 MAPK10 MAPK8 MAPK9 MLKL NLRP3 PARP1 PGAM5 PLA2G4A PLA2G4B PLA2G4C PLA2G4D PLA2G4E PLA2G4F PPIA PPID PYCARD PYGB PYGL PYGM RBCK1 RIPK1 RIPK3 RNF103-CHMP3 RNF31 SHARPIN SLC25A31 SLC25A4 SLC25A5 SLC25A6 SMPD1 SPATA2 SPATA2L SQSTM1 STAT1 STAT2 STAT3 STAT4 STAT5A STAT5B STAT6 TICAM1 TICAM2 TLR3 TLR4 TNF TNFAIP3 TNFRSF10A TNFRSF10B TNFRSF1A TNFSF10 TRADD TRAF2 TRAF5 TRPM7 TYK2 USP21 VDAC1 VDAC2 VDAC3 VPS4A VPS4B XIAP ZBP1
Column: 10495_2024_1943_MOESM2_ESM.xlsx-Table_S2-Table_S2_159_necroptosis-associated_genes

Genes (1152): AACS AASDHPPT ABCE1 ABI1 ABI2 ABR ABRAXAS2 ACACB ACAD8 ACADSB ACBD6 ACOT7 ACP1 ACSL4 ACTB ACTN2 ACTR2 ACTR6 ACYP1 ADAM23 ADAM33 ADAMTS8 ADCYAP1 ADPRH AEBP1 AIG1 AK5 AKAP11 AKAP5 AKAP6 ALDH5A1 ALDOA AMN1 AMZ2 ANAPC13 ANKMY2 ANKRD13D ANKRD29 ANKRD46 ANKRD50 ANO3 ANXA7 AP1S2 AP2M1 AP2S1 AP3M2 APEX1 APOL3 APOO APP APPBP2 ARAP1 ARFGEF2 ARHGAP20 ARHGEF10L ARHGEF3 ARHGEF4 ARHGEF9 ARID3A ARID4B ARL1 ARL2BP ARL4A ARL6 ARL6IP5 ARMC10 ARMCX1 ARMCX5 ARNT2 ARPC1A ARPC3 ARRDC2 ARV1 ASH2L ASMTL ASNS ASTN1 ATAD1 ATG5 ATL1 ATP1B1 ATP2A2 ATP2C1 ATP5F1A ATP5F1D ATP5IF1 ATP5MC1 ATP5MC3 ATP5MF ATP5MJ ATP5PB ATP5PO ATP6V0B ATP6V0C ATP6V0D1 ATP6V1B2 ATP6V1C1 ATP6V1D ATP6V1E1 ATP6V1G2 ATP6V1H ATP8A1 ATP9A ATPAF1 ATRN ATRNL1 AZIN1 B3GALNT1 B4GALT6 BABAM2 BASP1 BCAP29 BCAS2 BCAT1 BCL6 BCL6B BECN1 BEND5 BEND7 BEX1 BEX2 BEX4 BEX5 BLTP3B BMPR2 BNIP3 BOLA3 BPGM BRD2 BTBD10 BTBD7 BTBD8 BTF3L4 BTRC BZW2 C11orf87 C12orf43 C12orf76 C17orf100 C17orf58 C1D C1QBP C1orf216 C1orf52 C2orf80 C5orf22 C5orf34 C6orf120 C9orf40 CAB39 CABCOCO1 CABYR CACNA1E CACNA2D1 CACNA2D3 CACNG3 CADPS CALD1 CALHM2 CALM1 CAMK1G CAMK2G CAMKV CAP2 CAPNS1 CAPRIN1 CARTPT CBLN2 CBLN4 CBX2 CCDC28A CCDC6 CCDC85A CCDC91 CCDC9B CCK CCKBR CCND2 CCNYL1 CCPG1 CD200 CD99L2 CDC123 CDC25B CDC37L1 CDC40 CDC42EP3 CDC42SE2 CDC50A CDH12 CDH13 CDH8 CDH9 CDK2AP1 CDKL1 CDKL5 CDO1 CDR2L CECR2 CENPF CEP15 CETN2 CFAP36 CFAP68 CFAP69 CFLAR CHCHD1 CHCHD10 CHCHD2 CHCHD3 CHCHD6 CHD7 CHGA CHGB CHL1 CHM CHMP1B CHMP2B CHMP4B CHMP5 CHN1 CHRM1 CHRM3 CHSY3 CIC CISD1 CLEC2B CLTC CMAS CMTM3 CNNM3 CNRIP1 CNTN3 CNTN5 COL18A1 COL8A2 COPA COPG2 COPS3 COPS4 COPS5 COPS7A COPS8 COQ10B COX19 COX5A COX6B1 COX7A2L COX7B COXFA4 CPNE4 CPNE8 CRBN CREG1 CREG2 CRHBP CRYM CSMD3 CSNK1G2 CTBP2 CTDSP1 CTDSP2 CTDSPL CTNNA2 CUL2 CXADR CXXC1 CYB5B CYP2C8 CYRIA CYRIB DACH2 DAGLA DAPK1 DCAF6 DCLK1 DCLRE1C DCTN4 DCTN6 DCUN1D4 DDX25 DET1 DGKB DGKD DGKI DGUOK DIRAS3 DKK3 DLG2 DLG3 DLGAP2 DMWD DMXL2 DNAI7 DNAJA2 DNAJB14 DNAJC16 DNAJC19 DNM1L DNTTIP1 DOK6 DPH2 DPP10 DPP6 DPP8 DPY19L1 DPY19L2 DPY30 DSTN DTD1 DUS4L DUSP28 DYNC1LI1 DYNC2LI1 DYNLT2B DYNLT3 DYNLT5 EEF1D EFNB3 EFTUD2 EGR1 EGR3 EHD1 EID2 EIF3M EIF4E3 EIF4H ELAVL4 ELOVL4 EML1 ENC1 ENPP4 ENPP5 ENY2 EPB41 EPB41L3 EPHA5 ERC2 ERI2 ERICH1 ETNK1 EXOC6 EXOC8 EXOSC5 EZR F11R F12 F8 FABP3 FAHD1 FAM131A FAM161A FAM162A FAM167B FAM174A FAM193B FAM3C FAM50B FAM53B FAM81A FANCB FANCE FANCL FAR2 FASTKD3 FBXL2 FBXO2 FBXO34 FBXW7 FCHSD2 FCRLB FEZ2 FGF12 FGF13 FGFR1OP2 FH FHOD3 FIG4 FOXJ3 FOXN3 FOXO4 FRMD8 FRMPD4 FUNDC1 FXYD6 FZD7 G3BP2 GABARAPL1 GABBR2 GABRA2 GABRA3 GABRA4 GABRA5 GABRG2 GAD1 GAD2 GALNT11 GATAD2A GCC2 GDA GDF11 GET1 GFAP GFM1 GFM2 GFPT1 GGCT GLIPR1 GLO1 GLRB GLRX2 GLRX5 GNG2 GNG3 GOT1 GOT2 GPC5 GPD1L GPI GPR22 GPRASP1 GPRC5C GPSM1 GPX4 GRIA1 GRIA3 GRIN2A GRIN2C GRIN3A GRM8 GSDME GSPT2 GSS GSTO1 GSTT2 GTF2B GULP1 HCCS HDDC3 HERC6 HIGD1A HINT1 HIVEP1 HK1 HLF HMGCLL1 HMGCS1 HS6ST3 HSPA12A HSPA13 HSPA9 HSPB3 HTRA4 IARS1 IARS2 IDH3A IDH3G IDI1 IER2 IFTAP IKBKB IKZF2 IL1R2 IL33 IL3RA IMPA1 INA INO80D INSIG2 INSM2 IPO5 IRF7 ISCA1 ISCA2 ISCU ITFG1 ITGA10 ITGB5 ITPKB KALRN KANK2 KBTBD11 KCNA4 KCNAB1 KCNB2 KCNC2 KCNK2 KCNQ5 KCNS2 KCNT2 KCNV1 KCTD16 KDSR KGD4 KHDRBS3 KHNYN KIAA0319 KIAA1191 KIF3A KIFAP3 KITLG KLHDC2 KLHL12 KLHL35 KPNA1 KPNA3 KRT222 LAGE3 LANCL1 LANCL2 LAPTM4B LDB2 LDHB LDLRAP1 LDOC1 LIAS LIAT1 LIG4 LIN7B LLGL2 LMBRD2 LMLN LMO3 LMO4 LMTK2 LPP LRFN5 LRP11 LRRC40 LRRC47 LRRC49 LRRC4C LRRK1 LRRK2 LRRN3 LRRTM1 LSM4 LSR LYPD5 LYRM1 LYRM7 LZTFL1 MAFK MAGED1 MAGEH1 MAGI2 MAGI3 MAL2 MAP2 MAP2K1 MAP2K4 MAP3K3 MAP3K6 MAPK10 MAPK6 MARK1 MAX MAZ MBLAC2 MCEE MCF2 MCM4 MCM7 MDGA2 MDH2 ME1 ME3 MED13 MED13L MED7 MEF2C MEST METAP1 METTL9 MEX3A MGST3 MIA MIER2 MINDY3 MKKS MKNK2 MMD MNAT1 MOAP1 MOCS2 MOXD1 MPPED2 MPV17 MPZL2 MRAP2 MRPL15 MRPL17 MRPL24 MRPL3 MRPL32 MRPL37 MRPL40 MRPL45 MRPL50 MRPS21 MRPS22 MRPS26 MRPS28 MRPS9 MRTFB MRTO4 MSH2 MTCH1 MTMR4 MTMR6 MTMR9 MTPN MYADM MYH10 MYO5A MYO5B MYT1L N4BP2L1 NALCN NAP1L2 NAP1L3 NAP1L5 NAPB NAV3 NCALD NCAM2 NDEL1 NDFIP1 NDFIP2 NDRG4 NDUFA12 NDUFA2 NDUFA3 NDUFA7 NDUFA9 NDUFAB1 NDUFAF3 NDUFB4 NDUFB5 NDUFB6 NDUFC1 NDUFS3 NDUFV2 NECAB1 NECAB2 NECAP1 NEDD8 NEFM NELL1 NEUROD6 NFIB NFIC NFS1 NFU1 NGRN NHLRC3 NIBAN2 NIF3L1 NIPA2 NIPBL NIPSNAP2 NIT2 NKIRAS1 NLK NME1 NME5 NME7 NNAT NNT NPFF NPTN NPY NPY1R NRCAM NRG3 NRGN NRN1 NSF NT5DC3 NTN4 NUDT11 NUDT21 NUDT7 NUP93 NXN OAT OCA2 OLFM1 OPA1 OPTN OSTF1 OTUD7B OXCT1 PAIP2B PAK1 PAK4 PAM PAQR9 PARM1 PCCB PCDH11X PCDH19 PCDH8 PCDHAC2 PCMT1 PCSK1 PCSK2 PCYOX1L PDCD6 PDCD6IP PDE4D PDGFRB PDHB PDHX PDK3 PEBP1 PEX11B PEX19 PFDN1 PFDN4 PFKFB2 PFKM PFN2 PGAM1 PGRMC1 PHF19 PHF2 PHF21A PHLPP2 PIAS4 PID1 PIGP PIK3CB PIN1 PIP4K2B PIP4P2 PITPNA PJA2 PKIA PKN2 PKN3 PKNOX2 PLCB1 PLD3 PLPBP PLXNB2 PMM1 PMPCB PNMA1 PNMA2 PNMA8A POLR1F POLR2K POLR3B POMT2 POPDC3 PPARD PPCS PPFIA1 PPIA PPIL1 PPP1R11 PPP1R12A PPP1R14C PPP1R2 PPP2R5C PPP3CB PPP4R4 PPT1 PRDM8 PRDX2 PRDX3 PREP PREPL PRICKLE2 PRKAG1 PRKAR1A PRKAR2B PRKCB PRKDC PRKX PRPS1 PRPS2 PRR14 PSAP PSD2 PSMA1 PSMA3 PSMA5 PSMB2 PSMB4 PSMC2 PSMC6 PSMD1 PSMD14 PTBP1 PTDSS1 PTH1R PTH2R PTPN3 PTPRE PTPRN2 PTPRT PTS PTTG1 PXN QPCT QTMAN R3HDM1 RAB11A RAB13 RAB18 RAB22A RAB2A RAB39B RAB3C RAB3IP RAB5A RAB6A RAB6B RABGEF1 RALGDS RANBP9 RAP1GDS1 RAP2A RAPGEF2 RASAL3 RASGRF2 RASL10A RBM11 RBM17 RBM33 RBM45 RBP4 RBSN RCAN2 RCN2 RCOR3 REEP1 REEP5 RELL1 REPS2 RETREG1 RFK RFX4 RGS3 RGS4 RGS7 RGS7BP RHOQ RIMBP2 RIMS1 RNF152 RNF175 RNF213 RNF6 RNFT2 RNMT RPA2 RPA3 RPAIN RPF1 RPL26L1 RPL37 RPS6KA1 RRAGA RRAGB RSPH3 RSPO2 RTN3 RTN4 RUNDC1 RUNX3 RUSF1 RWDD2A RXFP1 SACS SAFB2 SATB2 SCAMP1 SCARB2 SCD5 SCG2 SCG5 SCN2B SCN3B SCOC SDAD1 SDHB SEC14L1 SEC23A SEC61A2 SEH1L SEMA3A SEMA3F SEMA5B SEMA6D SENP8 SERAC1 SERINC1 SERINC3 SERP2 SERPINF1 SERPINI1 SGIP1 SH2D5 SH3BGRL2 SH3KBP1 SHANK2 SHISAL1 SHROOM2 SIGIRR SKA2 SKAP2 SKI SKIC8 SLBP SLC17A6 SLC23A2 SLC25A14 SLC25A20 SLC25A32 SLC25A34 SLC25A36 SLC25A40 SLC25A46 SLC26A4 SLC26A6 SLC2A13 SLC2A4RG SLC30A3 SLC30A9 SLC35A2 SLC35B1 SLC35B4 SLC38A2 SLC41A2 SLC6A1 SLC6A12 SLC7A14 SLC7A2 SLC9A6 SLCO3A1 SLIT2 SLITRK1 SLITRK5 SMAP1 SMAP2 SMARCD2 SMIM43 SMYD2 SNAPC5 SNRNP27 SNRPB2 SNX10 SNX14 SNX18 SNX4 SOCS3 SORBS1 SORCS3 SOSTDC1 SP1 SPATS2L SPCS1 SPEN SPIN1 SPIN4 SPRYD3 SRP19 SRRM2 SSBP1 SST ST3GAL5 ST6GALNAC5 STAMBPL1 STARD8 STAT4 STAT5A STEAP2 STEAP3 STK11 STMN1 STRAP STX12 SUB1 SUSD1 SYN2 SYNJ1 SYP SYT1 SYT11 SYT13 TAC1 TAF9B TAFA2 TAGLN3 TANC2 TARBP1 TAX1BP1 TBC1D19 TBL1X TBR1 TBX3 TCAP TCEAL2 TCEAL4 TCEAL8 TCF3 TERF2IP THNSL1 THOC7 THY1 TIMM23 TLCD4 TLE2 TLK1 TLN2 TM2D3 TMEFF2 TMEM126B TMEM130 TMEM132B TMEM132D TMEM14A TMEM14B TMEM158 TMEM177 TMEM181 TMEM196 TMEM200A TMEM203 TMEM33 TMEM60 TMEM9 TMX4 TNFRSF10D TNFRSF21 TNIP2 TNRC6B TOB2 TOGARAM1 TOMM20 TOMM34 TOMM5 TOX TOX3 TPK1 TPRG1L TRABD TRAP1 TRIM25 TRIM41 TRO TRPC1 TRUB1 TSEN15 TSEN54 TSG101 TSPAN13 TSPAN4 TSPYL1 TSPYL5 TUB TUBA1A TUBA1B TUBA1C TUBA4A TUBB TUBB2A TUBB3 TUBGCP5 TUSC3 TXN TXNL1 UACA UBB UBC UBE2E2 UBE2E3 UBE2V2 UBL5 UBLCP1 UBQLN1 UBTD2 UBXN2A UCHL1 UGP2 UNC5B UQCRFS1 UQCRQ UROD USO1 USP11 VAMP7 VDAC1 VGF VKORC1L1 VMA22 VPS29 VPS35 VPS8 VRK1 VSNL1 VSTM2A VSTM2L VTA1 VXN WASF1 WASL WDR37 WDR47 WDR54 WDR6 WDR7 WDR81 WHAMM WIF1 WWC3 WWOX XAF1 XK XKR4 XRCC6 YARS1 YARS2 YPEL5 YWHAG YWHAZ ZBTB46 ZC3H12B ZCCHC17 ZDHHC23 ZDHHC4 ZFAND1 ZFHX2 ZHX3 ZIC1 ZIC2 ZIC3 ZMIZ2 ZNF184 ZNF215 ZNF25 ZNF280B ZNF280C ZNF365 ZNF384 ZNF638 ZNF658 ZNF704 ZRANB2
Column: 10495_2024_1943_MOESM2_ESM.xlsx-Table_S4-Table_S4_AUC_of_hub_genes

Paper: PMC11055779
